Gene lists read by software from the paper's tables and supplementary files (Rummagene). Names were converted to human gene symbols, whatever the organism studied; row order is not kept.

Genes (29): ATG101 ATG12 ATG13 ATG14 ATG16L1 ATG3 ATG5 ATG7 BCL2L13 BECN1 BNIP3 CALCOCO2 EPG5 FUNDC1 LAMP1 NBR1 OPTN PIK3C3 PIK3R4 PINK1 PLEKHM1 PRKN RB1CC1 RHEB STX17 TAX1BP1 TFEB VMP1 ZFYVE1
Column: RAF-21-0060.nxml--Process_protein
Caption: Doblado et al. 2021 and for RAB9-dependent alternative/non-canonical mitophagy (Arakawa et al. 2017) and **Table 1**  Known female germ cell phenotypes for autophagy/mitophagy genesTurning on the pathwaymTORC1TFEBRHEBInitiation of autophagosome biogenesisULK complexULK1, 2ATG13ATG101FIP200AMPK (α, β, γ)ATG9VPS34-IVPS34VPS15BECN1ATG14LAMBRAMAPKAP2,3DFCP1WIPI1,2Building the autophagosomeLipidation complexATG12ATG3ATG5ATG7ATG16LLC3A, B, CGABARAP, L1, L2ATG2bVMP1Fusing autophagosome with lysosomeSTX17RAB7EPG5HOPS (VPS11, VPS16, VPS18, VPS33A)PLEKHM1Ubiquitin-mediated mitophagyPINK1OPTNPARK2P62 (SQSTM1)TAX1BP1NDP52NBR1OMM mitophagy receptorsBNIP3BNIP3L (NIX)BCL2L13FUNDC1LysosomalLAMP1

Paper: PMC8801022
